Gene lists read by software from the paper's tables and supplementary files (Rummagene). Names were converted to human gene symbols, whatever the organism studied; row order is not kept.

Genes (319): A2M, ADCY8, AHSA1, AIFM1, AKAP6, AMFR, ANO1, AP1B1, APC, APOA2, AQP1, ARF4, ARHGAP33, ARIH1, ATAD3A, ATP2A1, ATP2A2, ATP2A3, ATP6V1A, ATXN2L, B3GNT9, BAG1, BAG2, BAG3, BCR, BIRC6, CALU, CANX, CAPNS1, CAPRIN1, CBL, CCT3, CCT4, CCT5, CD36, CD46, CD59, CDC37, CDH1, CDK5R1, CEP170, CFL1, CFTR, CLCA1, CLINT1, CLTA, CLTCL1, COPB1, COPB2, CSE1L, CSRP3, CSTB, CUL7, CUL9, CXCL8, CYB5B, DAB2, DCLK1, DDI2, DERL1, DNAJA1, DNAJA2, DNAJA3, DNAJB1, DNAJB12, DNAJB2, DNAJB4, DNAJB5, DNAJC27, DNAJC3, DNAJC5, DNAJC7, DPYSL2, DTL, DYNC1H1, ELOB, ELOC, EMD, ENTHD1, EPCAM, EPS8, ERBB2, EXO1, FAM120A, FARSA, FARSB, FAT1, FAT2, FCN1, FKBP8, FLOT2, FN1, GATD1, GNA11, GNAI2, GOPC, GRIP1, GRN, GUCY2D, HACE1, HAX1, HCLS1, HOPX, HSD3B1, HSP90AA1, HSP90AB1, HSP90B1, HSPA14, HSPA1A, HSPA1B, HSPA1L, HSPA2, HSPA4, HSPA5, HSPA6, HSPA8, HSPA9, HSPB1, HSPB2, HSPB8, HSPBP1, HSPD1, HSPH1, IFI44, IL1RAPL1, IPO11, IPO7, IPO9, ITCH, KIF2A, KIF3A, KIF5B, KIF5C, KLC1, KLC3, KPNB1, LGALS3, LGALS4, LIMA1, LIN7C, LMNA, LMO7, LPAR2, LRRFIP2, MAP4, MARCHF2, MARCHF3, MARCHF5, MARCKSL1, MDM2, MICU2, MMS19, MS4A5, MUC13, MUC2, NEDD4, NEDD4L, NEDD8, NHERF1, NHERF2, NKX2-1, NPEPPS, NRIP3, NUAK1, P4HA1, PACRG, PARK7, PCDH15, PCDHB8, PCMT1, PDCD6, PDE8A, PDZK1, PHLDB3, PKD1, PLD1, PLD2, PLEKHA6, PPIB, PPID, PPIL2, PPP2CA, PPP2CB, PPP2R1A, PPP2R1B, PPP2R2A, PPP2R2B, PRG4, PRKAA1, PRKAA2, PRKAB1, PRKAB2, PRKACA, PRKAG1, PRKAG2, PRKAG3, PRKAR2A, PRKDC, PRKN, PRPF19, PRRT2, PSAP, PSENEN, PSMA1, PSMA2, PSMB1, PSMB3, PSMB4, PSMC3IP, PSMC4, PSMD11, PSMD2, PSME2, PTGES3, PTPRC, RACK1, RAN, RANBP1, RCN1, RCN2, REPS1, RHOJ, RHOQ, RHOT1, RNF128, RNF5, RPS27A, RRAS, RS1, RTL1, RTL4, RTL5, RUVBL1, RUVBL2, RYK, RYR2, RYR3, S100A6, S100A7, S100A9, SACK1A, SAFB, SAR1B, SEC31A, SEC61A1, SEC61A2, SEPTIN1, SEPTIN2, SEPTIN3, SEPTIN6, SERP1, SERPINH1, SFXN3, SH3BGRL2, SHROOM3, SIAH1, SIGMAR1, SIN3A, SLC9A2, SMURF1, SNAP23, SNCA, SNX4, SNX9, SOD2, SORL1, SPTLC1, SQOR, SRA1, ST13, STAM2, STIP1, STUB1, STX1A, SVIL, SYVN1, TAF4, TCP1, TFG, THEM6, TIAM1, TJP1, TJP3, TMEM43, TMOD3, TNPO3, TPBG, TPM3, TPP1, TPT1, TRIM2, TRIP12, TRO, TROAP, TSG101, TTLL5, UBB, UBC, UBE2D1, UBE2D2, UBE2D3, UBE2E1, UBE2J1, UBE2J2, UBE2L3, UBE2N, UBE2V1, UBE3A, UBE4A, UBE4B, USP9X, VCP, VPS4A, VPS4B, WFS1, WSB1, XPNPEP3, XPO1, ZMYM2
Column: 12920_2021_1106_MOESM1_ESM.xlsx-Table_S5-Table_S5_CFTR_interactome_used_as_seed_nodes; 12920_2021_1106_MOESM1_ESM.xlsx-Table_S5-Unnamed_2
Caption: and shared gene pathways across multiple differential networks, we grouped gene expression data from CFBE4**1**  Additional file 1. Table S1. Summary of differentially expressed genes across conditions in CFBE cells. Summary of up- and down-regulated differentially expressed genes in conditions vs. controls. Table S2. Differentially expressed genes in the miR-138/SIN3A condition. List of differentially expressed genes in the miR-138/SIN3A conditions vs. scrambled siRNA control. Table S3. Differentially expressed genes in the NEDD8/SYVN1 condition. List of differentially expressed genes in the NEDD8/SYVN1 conditions vs. scrambled siRNA control. Table S4. Differentially expressed genes in the temperature condition. List of differentially expressed genes in the temperature conditions vs. 37°C control. Table S5. CFTR interactome used as seed nodes. List of CFTR effectors and interactors used as seed nodes in the M-module analysis. Table S6. DsiRNA and primer sequences. List of siRNA and primer sequences used in the functional knockdown experiments to test for CFTR rescue. Table S7. Untested non-seed module genes. List of genes resulting from the M-module analysis that have not been previously tested or linked to CFTR. Table S8. Top 50 predicted gene ontology biological processes for CHURC1. List of biological processes associated with CHURC1 according to the ARChS4 software. Table S9. Top 50 predicted gene ontology biological processes for RPL15. List of biological processes associated with RPL15 according to the ARChS4 software. Table S10. Top 50 predicted gene ontology biological processes for GZF1. List of biological processes associated with GZF1 according to the ARChS4 software. Figure S1. Schematic showing intersection of differentially expressed genes across conditions. Controls and conditions are described in Table 1. Up arrows indicate up-regulated genes; down arrows indicate down-regulated genes. Significance is defined as FDR < 0.05. Figure S2. Representative transepithelial current tracings demonstrating the effects of individual gene knockdown on CFTR-dependent chloride current in CFBE cells. The Y-axis represents transepithelial current in µA and the X-axis represents time in seconds. The addition of the cAMP agonists forskolin and IBMX resulted in an increase in CFTR-dependent transepithelial chloride current in cells treated with DsiRNAs targeting: A) CHURC1 or B) RPL15. This increase in current was inhibited by the CFTR channel inhibitor GlyH-101. The tracing shown in C demonstrates that DsiRNA knockdown of THOC7 was ineffective in restoring CFTR-dependent chloride current

Genes (318): A2M, ADCY8, AHSA1, AIFM1, AKAP6, AMFR, ANO1, AP1B1, APC, APOA2, AQP1, ARF4, ARHGAP33, ARIH1, ATAD3A, ATP2A1, ATP2A2, ATP2A3, ATP6V1A, ATXN2L, B3GNT9, BAG1, BAG2, BAG3, BCR, BIRC6, CALU, CANX, CAPNS1, CAPRIN1, CBL, CCL18, CCT3, CCT4, CCT5, CD36, CD46, CD59, CDC37, CDH1, CDK5R1, CEP170, CFL1, CFTR, CLCA1, CLINT1, CLTA, CLTCL1, COPB1, COPB2, CSE1L, CSRP3, CSTB, CUL7, CXCL8, CYB5B, DAB2, DCLK1, DDI2, DERL1, DNAJA1, DNAJA2, DNAJA3, DNAJB1, DNAJB12, DNAJB2, DNAJB4, DNAJB5, DNAJC27, DNAJC3, DNAJC5, DNAJC7, DPYSL2, DTL, DYNC1H1, ELOB, ELOC, EMD, ENTHD1, EPCAM, EPS8, ERBB2, EXO1, FAM120A, FARSA, FARSB, FAT1, FAT2, FCN1, FKBP8, FLOT2, FN1, GATD1, GNA11, GNAI2, GOPC, GRIP1, GRN, GUCY2D, HACE1, HAX1, HCLS1, HOPX, HSD3B1, HSP90AA1, HSP90AB1, HSP90B1, HSPA14, HSPA1A, HSPA1B, HSPA1L, HSPA2, HSPA4, HSPA5, HSPA6, HSPA8, HSPA9, HSPB1, HSPB2, HSPB8, HSPBP1, HSPD1, HSPH1, IFI44, IL1RAPL1, IPO11, IPO7, IPO9, ITCH, KIF2A, KIF3A, KIF5B, KIF5C, KLC1, KLC3, KPNB1, LGALS3, LGALS4, LIMA1, LIN7C, LMNA, LMO7, LPAR2, LRRFIP2, MAP4, MARCHF2, MARCHF3, MARCHF5, MARCKSL1, MDM2, MICU2, MMS19, MS4A5, MUC13, MUC2, NEDD4, NEDD4L, NEDD8, NHERF1, NHERF2, NKX2-1, NPEPPS, NRIP3, NUAK1, P4HA1, PACRG, PARK7, PCDH15, PCDHB8, PCMT1, PDCD6, PDE8A, PDZK1, PHLDB3, PKD1, PLD1, PLD2, PLEKHA6, PPIB, PPID, PPIL2, PPP2CA, PPP2CB, PPP2R1A, PPP2R1B, PPP2R2A, PPP2R2B, PRG4, PRKAA1, PRKAA2, PRKAB1, PRKAB2, PRKACA, PRKAG1, PRKAG2, PRKAG3, PRKAR2A, PRKDC, PRKN, PRPF19, PRRT2, PSAP, PSENEN, PSMA1, PSMA2, PSMB1, PSMB3, PSMB4, PSMC3IP, PSMC4, PSMD11, PSMD2, PSME2, PTGES3, PTPRC, RACK1, RAN, RANBP1, RCN1, RCN2, REPS1, RHOJ, RHOQ, RHOT1, RNF128, RNF5, RPS27A, RRAS, RS1, RTL1, RTL4, RTL5, RUVBL1, RUVBL2, RYK, RYR2, RYR3, S100A6, S100A7, S100A9, SACK1A, SAFB, SAR1B, SEC31A, SEC61A1, SEC61A2, SEPTIN1, SEPTIN2, SEPTIN3, SEPTIN6, SERP1, SERPINH1, SFXN3, SH3BGRL2, SHROOM3, SIAH1, SIGMAR1, SIN3A, SLC9A2, SMURF1, SNAP23, SNCA, SNX4, SNX9, SORL1, SPTLC1, SQOR, SRA1, ST13, STAM2, STIP1, STUB1, STX1A, SVIL, SYVN1, TAF4, TCP1, TFG, THEM6, TIAM1, TJP1, TJP3, TMEM43, TMOD3, TNPO3, TPBG, TPM3, TPP1, TPT1, TRIM2, TRIP12, TRO, TROAP, TSG101, TTLL5, UBB, UBC, UBE2D1, UBE2D2, UBE2D3, UBE2E1, UBE2J1, UBE2J2, UBE2L3, UBE2N, UBE2V1, UBE3A, UBE4A, UBE4B, USP9X, VCP, VPS4A, VPS4B, WFS1, WSB1, XPNPEP3, XPO1, ZMYM2
Column: 12920_2021_1106_MOESM1_ESM.xlsx-Table_S5-Unnamed_4

Genes (18): ASB13, ASB6, CADM1, CHURC1, FBXO46, GZF1, JPT1, KLHL29, MFF, POLR1F, RPL15, RPL28, RPL39L, RRS1, SYVN1, THOC7, ZBTB38, ZFAND5
Column: 12920_2021_1106_MOESM1_ESM.xlsx-Table_S6-Table_S6_DsiRNA_and_primer_sequences

Genes (878): AAR2, ABCF1, ABHD11, ABT1, ACSS1, ACSS2, ACTN1, ACTR3B, ADAP2, ADAT3, ADIRF, AFTPH, AGAP3, AGFG2, AGPAT2, AGPS, AIF1L, AKAP17A, ALKBH5, AMER1, AMOT, AMY1A, AMY1B, ANKRD10, ANKRD39, ANKRD6, ANKRD9, ANKS1A, ANO2, ANXA9, AP1G2, APBB3, APCDD1L, APOBEC3B, APOBEC3F, APPBP2, ARFGEF3, ARHGAP1, ARHGAP10, ARHGAP12, ARHGAP18, ARHGAP42, ARHGEF37, ARID3B, ARL16, ARL17B, ARL2BP, ARL4C, ARRB1, ARRDC4, ASAP3, ASB13, ASB6, ASH2L, ATF1, ATF4, ATG12, ATG16L2, ATG3, ATP23, ATP5MC1, ATP6V0B, ATRAID, ATXN10, ATXN7L2, B3GALT6, B4GALT4, B9D2, BBOF1, BBS4, BBS7, BEND6, BEX1, BEX3, BLZF1, BORCS6, BRIX1, BTG2, BTN2A2, C11orf68, C19orf33, C19orf47, C1QBP, C1QTNF1, C1QTNF6, C1orf116, C1orf53, C1orf74, C2CD2, C2CD5, C2orf69, C5, C6orf89, C8orf58, C9orf152, CAAP1, CABYR, CACTIN, CADM1, CALCOCO1, CAP2, CARNS1, CARS2, CASD1, CBX2, CCBE1, CCDC102A, CCDC112, CCDC126, CCDC28B, CCDC32, CCDC6, CCDC74A, CCDC74B, CCDC92, CCDC93, CCNT2, CD24, CD68, CD83, CDAN1, CDCA7, CDCA8, CDR2L, CEBPB, CEBPD, CEBPG, CENPM, CEP135, CEP63, CERS2, CFAP300, CFAP418, CFAP68, CFAP74, CGAS, CHMP6, CHST13, CHST3, CHURC1, CIART, CIB1, CISD1, CKAP2, CKAP2L, CLDN11, CMAS, CMTM8, CNN2, CNNM1, CNNM3, CNOT11, CNPY3, CNTLN, CNTRL, COA3, COA7, COA8, COBL, COG5, COMMD10, COMMD7, COPS7A, COPS7B, COXFA4, CPEB2, CPSF4, CREG1, CSRP1, CSRP2, CTAGE6, CTCF, CTDSPL2, CTPS2, CWF19L2, CXXC5, CYB561A3, CYB5A, CYB5D2, CYGB, CZIB, DAAM1, DCAF12, DDIT3, DDX21, DDX54, DELE1, DEPDC1, DEPDC1B, DEPP1, DGCR6L, DHX15, DHX37, DIAPH3, DIP2A, DIS3L2, DKK3, DLGAP5, DLX1, DLX3, DMAC1, DNAAF2, DNAAF3, DNAJC17, DNAJC25, DNPEP, DNTTIP1, DOK7, DPM3, DPY30, DRAM1, DRC4, DSE, DTD1, DTNBP1, DTWD1, DTWD2, DYNC2LI1, DYNLT2B, E2F2, EARS2, EBNA1BP2, ECM1, EEF1AKMT3, EEF1B2, EEF2KMT, EFCAB14, EFEMP1, EHD2, EID2B, EIF1, EIF2B1, EIF3M, ELAVL2, ELFN2, ELK1, ELP3, ELP5, ENAH, ENSA, ENTR1, ENTREP3, EOLA2, EPAS1, ERO1B, ERV3-1, ESYT2, ETFRF1, EXPH5, FAM107B, FAM110B, FAM117A, FAM131A, FAM163A, FAM174A, FAM219A, FAM3C, FAM43B, FAM53B, FAM89A, FAM89B, FARS2, FBXO46, FGD3, FGFR1OP2, FIBCD1, FIZ1, FLAD1, FLI1, FLNC, FMC1, FNDC11, FNDC3B, FNDC5, FOSB, FOSL1, FOXD1, FOXD4, FOXJ3, FOXM1, FOXN3, FRG1, FRMD4A, FSCN1, FSTL3, GALNT18, GALNT2, GASK1B, GATB, GBP6, GCNA, GDE1, GEMIN8, GGPS1, GINS2, GJC2, GK5, GLIS3, GLO1, GLS, GNG12, GNPTAB, GOLGA7, GOLT1A, GOLT1B, GPN2, GPN3, GPNMB, GPRASP3, GPRIN1, GRAMD1A, GRAMD1B, GREB1L, GSDMD, GSTM2, GSTO1, GSTO2, GTF2H5, GTF2IRD1, GULP1, GXYLT1, GYS1, GZF1, H2AC18, H2AC19, H2AC6, H2AJ, H2BC21, H3-3A, HACL2, HELZ2, HES2, HES4, HEY2, HID1, HNRNPH2, HNRNPR, HNRNPUL2, HOXA2, HOXD11, HPS5, HPS6, HS3ST2, HSPA12A, HSPA13, HYOU1, IARS1, IDH2, IDNK, IER5, IFI6, IFIH1, IFT70A, IFT88, IGDCC3, IGFBP3, IKZF5, IL11, IL17RD, ILDR1, ILF2, INIP, IPO8, IQCE, IRF3, IRF8, ISCU, ISG20, ITPRIP, JMJD1C, JMY, JPT1, KANSL3, KCNIP3, KDM4D, KIF7, KLF2, KLHL29, KRCC1, KRT15, KRT5, KRT81, KRT9, LAMC1, LAMTOR5, LARP1B, LARP7, LAS1L, LGALS8, LHFPL2, LIAT1, LMOD3, LOXL1, LPAR1, LPIN1, LRATD2, LRCH2, LRRC41, LRRC61, LSR, LSS, LTBP4, LXN, LY6G6C, LYPD6B, LYPLAL1, LZTS3, MACC1, MAFB, MANBA, MANBAL, MARF1, MBD3, MBLAC2, MBNL2, MCMDC2, MCRS1, MCUB, MDP1, MED20, MED7, MEGF6, MEMO1, METTL17, METTL27, MEX3B, MFF, MFSD2A, MFSD6, MGARP, MLPH, MLST8, MND1, MOV10, MPDU1, MR1, MRPL12, MRPL24, MRPL34, MRPL35, MRPL36, MRPL46, MRPL51, MRPL53, MRPS12, MRPS14, MRPS6, MRRF, MRS2, MSANTD3, MT1A, MT3, MTCP1, MTERF3, MTNAP1, MUC20, MXRA5, MYADM, MYD88, MYH15, MYL6B, MYO10, MYOF, N4BP2L2, NAA15, NABP1, NACAD, NADK2, NAE1, NAP1L3, NCK2, NDRG4, NDUFA7, NDUFAF2, NDUFAF7, NDUFC1, NEBL, NELFCD, NEMP2, NENF, NET1, NFATC1, NIBAN2, NIPSNAP2, NKAIN4, NKX3-2, NMD3, NMU, NOP56, NPAS2, NPM3, NSRP1, NTN4, NUDT7, NUF2, NUP155, NUP37, NUP62CL, NUSAP1, NXF1, OAS2, OAS3, OCIAD1, OCIAD2, OGFOD3, OPA1, OSBPL10, OSBPL3, OSER1, OTULIN, OXCT1, OXCT2, OXR1, PAF1, PAGR1, PAIP2, PAN2, PARN, PARVA, PAX9, PCYT2, PDCD4, PDCD5, PDCL3, PDE4DIP, PDE6D, PDGFD, PDRG1, PDS5B, PDSS1, PEF1, PEG10, PEX16, PGAP3, PGBD1, PGD, PGP, PHC2, PHLDA3, PHLDB1, PHLDB2, PHRF1, PIEZO2, PIGA, PIGL, PIGM, PISD, PITHD1, PLEKHO1, PLEKHS1, PLGRKT, PMF1, PNMA8A, PNO1, PNPLA4, POC1A, POC5, POFUT1, POGLUT1, POLDIP2, POLDIP3, POLR1F, POLR2J, POLR2L, POLR3GL, POTEF, POTEM, PPA2, PPIAL4A, PPIP5K1, PPL, PPP4R4, PPRC1, PRCC, PRDM1, PRDX2, PRMT9, PROSER2, PRPF38A, PRR5, PRSS35, PRSS53, PRUNE1, PSD4, PSMD12, PSMG1, PSRC1, PSTPIP2, PTBP3, PTGR2, PTOV1, PTRH1, PTTG1, PTTG1IP, PYROXD1, QTRT2, R3HDM1, R3HDM4, RAB25, RAB3IL1, RAB5IF, RACGAP1, RANBP6, RAPGEFL1, RAPH1, RARS2, RASA3, RASSF7, RBFOX2, RBM15B, RBM43, RCCD1, RELL1, REPIN1, RETREG1, REXO1, RGL1, RGS7, RHNO1, RHPN2, RILPL1, RIMS2, RIMS3, RIMS4, RIPOR3, RMP64, RNASEK, RNF144B, RNF19A, RNF217, RNF220, ROMO1, RPL15, RPL28, RPL39L, RPRD2, RRAGB, RREB1, RRS1, RSPH3, RTL8A, RTL8C, RTTN, RUNDC3A, RUNX1, S100A2, S100A4, SAMD9, SAP30, SDCBP2, SDE2, SDF2L1, SDHAF2, SEH1L, SEMA3A, SERTAD1, SESTD1, SETD9, SFR1, SFXN4, SH2D4A, SH3BGRL3, SH3BP5L, SH3D19, SH3GLB2, SIMC1, SKIDA1, SLC25A28, SLC25A42, SLC25A51, SLC35G1, SLC50A1, SLC52A3, SLIT2, SMIM11, SMIM19, SMIM7, SNORC, SNRPA, SNRPD3, SNRPF, SNRPN, SNTA1, SNX19, SORBS3, SOX7, SOX9, SPACA9, SPAG1, SPATA20, SPEN, SPIDR, SPIN3, SPIN4, SPOUT1, SPRTN, SPRYD3, SPTAN1, SPTSSA, SRGAP2, SRI, SRP68, SRPRA, SRSF2, SRSF5, SSB, SSNA1, ST6GALNAC4, ST6GALNAC5, STARD5, STAT2, STAT5A, STC2, STEAP3, STIM2, STING1, STXBP4, SUGP2, SULT1A1, SULT1A3, SUMF2, SURF6, SVBP, SWAP70, SYS1, TADA2A, TAF1D, TARBP1, TASP1, TBC1D15, TBC1D20, TBC1D31, TBX19, TC2N, TCAF1, TCAF2, TCEAL3, TCEAL7, TEAD2, TEAD4, TECR, TENM1, TES, TFAP2A, TFB2M, TFPT, TGOLN2, THAP10, THNSL2, THOC6, THOC7, THSD7B, TIMP2, TIPIN, TLE2, TLNRD1, TMBIM4, TMEM106B, TMEM107, TMEM125, TMEM134, TMEM135, TMEM150A, TMEM158, TMEM17, TMEM18, TMEM181, TMEM185A, TMEM185B, TMEM245, TMEM254, TMEM40, TMEM42, TMEM74B, TMEM97, TMF1, TMPO, TMSB15B, TNFAIP2, TNNI3, TOMM40, TP53INP1, TPD52L1, TPRN, TPST1, TPST2, TRAPPC11, TRMT5, TRNP1, TRPT1, TSC22D1, TSEN15, TSEN34, TSKU, TSTD1, TTC4, TTF2, TXLNG, TXNDC15, TXNDC17, U2AF2, UFC1, UGCG, UPF2, UQCC4, UQCR10, URM1, USB1, UTP25, UVRAG, UVSSA, VAMP1, VARS2, VASH1, VEGFA, VEZT, VGLL3, VGLL4, VPS33B, VPS35L, VPS36, VWDE, WASHC2A, WDR35, WDR37, WDR83, WIPI2, WTIP, XPO4, XTBD1, YOD1, YPEL5, ZBED1, ZBED4, ZBTB38, ZC3H12A, ZC3HC1, ZDHHC12, ZFAND1, ZFAND5, ZFP36, ZFP36L1, ZFP37, ZFP91, ZHX2, ZIK1, ZMIZ1, ZMYND15, ZNF14, ZNF174, ZNF181, ZNF25, ZNF274, ZNF317, ZNF322, ZNF362, ZNF394, ZNF419, ZNF430, ZNF460, ZNF467, ZNF473, ZNF503, ZNF549, ZNF586, ZNF593, ZNF618, ZNF621, ZNF628, ZNF69, ZNF700, ZNF706, ZNF738, ZNF775, ZNF792, ZNHIT2, ZSCAN12, ZSCAN2
Column: 12920_2021_1106_MOESM1_ESM.xlsx-Table_S7-Table_S7_Untested_non-seed_module_genes

Genes (879): AAR2, ABCF1, ABHD11, ABT1, ACSS1, ACSS2, ACTN1, ACTR3B, ADAP2, ADAT3, ADIRF, AFTPH, AGAP3, AGFG2, AGPAT2, AGPS, AIF1L, AKAP17A, ALKBH5, AMER1, AMOT, AMY1A, AMY1B, ANKRD10, ANKRD39, ANKRD6, ANKRD9, ANKS1A, ANO2, ANXA9, AP1G2, APBB3, APCDD1L, APOBEC3B, APOBEC3F, APPBP2, ARFGEF3, ARHGAP1, ARHGAP10, ARHGAP12, ARHGAP18, ARHGAP42, ARHGEF37, ARID3B, ARL16, ARL17B, ARL2BP, ARL4C, ARRB1, ARRDC4, ASAP3, ASB13, ASB6, ASH2L, ATF1, ATF4, ATG12, ATG16L2, ATG3, ATP23, ATP5MC1, ATP6V0B, ATRAID, ATXN10, ATXN7L2, B3GALT6, B4GALT4, B9D2, BBOF1, BBS4, BBS7, BEND6, BEX1, BEX3, BLZF1, BORCS6, BRIX1, BTG2, BTN2A2, C11orf68, C19orf33, C19orf47, C1QBP, C1QTNF1, C1QTNF6, C1orf116, C1orf53, C1orf74, C2CD2, C2CD5, C2orf69, C5, C6orf89, C8orf58, C9orf152, CAAP1, CABYR, CACTIN, CADM1, CALCOCO1, CAP2, CARNS1, CARS2, CASD1, CBX2, CCBE1, CCDC102A, CCDC112, CCDC126, CCDC28B, CCDC32, CCDC6, CCDC74A, CCDC74B, CCDC92, CCDC93, CCNT2, CD24, CD68, CD83, CDAN1, CDCA7, CDCA8, CDR2L, CEBPB, CEBPD, CEBPG, CENPM, CEP135, CEP63, CERS2, CFAP300, CFAP418, CFAP68, CFAP74, CGAS, CHMP6, CHST13, CHST3, CHURC1, CIART, CIB1, CISD1, CKAP2, CKAP2L, CLDN11, CMAS, CMTM8, CNN2, CNNM1, CNNM3, CNOT11, CNPY3, CNTLN, CNTRL, COA3, COA7, COA8, COBL, COG5, COMMD10, COMMD7, COPS7A, COPS7B, COXFA4, CPEB2, CPSF4, CREG1, CSRP1, CSRP2, CTAGE6, CTCF, CTDSPL2, CTPS2, CWF19L2, CXXC5, CYB561A3, CYB5A, CYB5D2, CYGB, CZIB, DAAM1, DCAF12, DDIT3, DDX21, DDX54, DELE1, DEPDC1, DEPDC1B, DEPP1, DGCR6L, DHX15, DHX37, DIAPH3, DIP2A, DIS3L2, DKK3, DLGAP5, DLX1, DLX3, DMAC1, DNAAF2, DNAAF3, DNAJC17, DNAJC25, DNPEP, DNTTIP1, DOK7, DPM3, DPY30, DRAM1, DRC4, DSE, DTD1, DTNBP1, DTWD1, DTWD2, DYNC2LI1, DYNLT2B, E2F2, EARS2, EBNA1BP2, ECM1, EEF1AKMT3, EEF1B2, EEF2KMT, EFCAB14, EFEMP1, EHD2, EID2B, EIF1, EIF2B1, EIF3M, ELAVL2, ELFN2, ELK1, ELP3, ELP5, ENAH, ENSA, ENTR1, ENTREP3, EOLA2, EPAS1, ERO1B, ERV3-1, ESYT2, ETFRF1, EXPH5, FAM107B, FAM110B, FAM117A, FAM131A, FAM163A, FAM174A, FAM219A, FAM3C, FAM43B, FAM53B, FAM89A, FAM89B, FARS2, FBXO46, FGD3, FGFR1OP2, FIBCD1, FIZ1, FLAD1, FLI1, FLNC, FMC1, FNDC11, FNDC3B, FNDC5, FOSB, FOSL1, FOXD1, FOXD4, FOXJ3, FOXM1, FOXN3, FRG1, FRMD4A, FSCN1, FSTL3, GALNT18, GALNT2, GASK1B, GATB, GBP6, GCNA, GDE1, GEMIN8, GGPS1, GINS2, GJC2, GK5, GLIS3, GLO1, GLS, GNG12, GNPTAB, GOLGA7, GOLT1A, GOLT1B, GPN2, GPN3, GPNMB, GPRASP3, GPRIN1, GRAMD1A, GRAMD1B, GREB1L, GSDMD, GSTM2, GSTO1, GSTO2, GTF2H5, GTF2IRD1, GULP1, GXYLT1, GYS1, GZF1, H2AC18, H2AC19, H2AC6, H2AJ, H2BC21, H3-3A, HACL2, HELZ2, HES2, HES4, HEY2, HID1, HNRNPH2, HNRNPR, HNRNPUL2, HOXA2, HOXD11, HPS5, HPS6, HS3ST2, HSPA12A, HSPA13, HYOU1, IARS1, IDH2, IDNK, IER5, IFI6, IFIH1, IFT70A, IFT88, IGDCC3, IGFBP3, IKZF5, IL11, IL17RD, ILDR1, ILF2, INIP, IPO8, IQCE, IRF3, IRF8, ISCU, ISG20, ITPRIP, JMJD1C, JMY, JPT1, KANSL3, KCNIP3, KDM4D, KIF7, KLF2, KLHL29, KRCC1, KRT15, KRT5, KRT81, KRT9, LAMC1, LAMTOR5, LARP1B, LARP7, LAS1L, LGALS8, LHFPL2, LIAT1, LMOD3, LOXL1, LPAR1, LPIN1, LRATD2, LRCH2, LRRC41, LRRC61, LSR, LSS, LTBP4, LXN, LY6G6C, LYPD6B, LYPLAL1, LZTS3, MACC1, MAFB, MANBA, MANBAL, MARF1, MBD3, MBLAC2, MBNL2, MCMDC2, MCRS1, MCUB, MDP1, MED20, MED7, MEGF6, MEMO1, METTL17, METTL27, MEX3B, MFF, MFSD2A, MFSD6, MGARP, MLPH, MLST8, MND1, MOV10, MPDU1, MR1, MRPL12, MRPL24, MRPL34, MRPL35, MRPL36, MRPL46, MRPL51, MRPL53, MRPS12, MRPS14, MRPS6, MRRF, MRS2, MSANTD3, MT1A, MT3, MTCP1, MTERF3, MTNAP1, MUC20, MXRA5, MYADM, MYD88, MYH15, MYL6B, MYO10, MYOF, N4BP2L2, NAA15, NABP1, NACAD, NADK2, NAE1, NAP1L3, NCK2, NDRG4, NDUFA7, NDUFAF2, NDUFAF7, NDUFC1, NEBL, NELFCD, NEMP2, NENF, NET1, NFATC1, NIBAN2, NIPSNAP2, NKAIN4, NKX3-2, NMD3, NMU, NOP56, NPAS2, NPM3, NSRP1, NTN4, NUDT7, NUF2, NUP155, NUP37, NUP62CL, NUSAP1, NXF1, OAS2, OAS3, OCIAD1, OCIAD2, OGFOD3, OPA1, OSBPL10, OSBPL3, OSER1, OTULIN, OXCT1, OXCT2, OXR1, PAF1, PAGR1, PAIP2, PAN2, PARN, PARVA, PAX9, PCYT2, PDCD4, PDCD5, PDCL3, PDE4DIP, PDE6D, PDGFD, PDRG1, PDS5B, PDSS1, PEF1, PEG10, PEX16, PGAP3, PGBD1, PGD, PGP, PHC2, PHLDA3, PHLDB1, PHLDB2, PHRF1, PIEZO2, PIGA, PIGL, PIGM, PISD, PITHD1, PLEKHO1, PLEKHS1, PLGRKT, PMF1, PNMA8A, PNO1, PNPLA4, POC1A, POC5, POFUT1, POGLUT1, POLDIP2, POLDIP3, POLR1F, POLR2J, POLR2L, POLR3GL, POTEF, POTEM, PPA2, PPIAL4A, PPIP5K1, PPL, PPP4R4, PPRC1, PRCC, PRDM1, PRDX2, PRMT9, PROSER2, PRPF38A, PRR5, PRSS35, PRSS53, PRUNE1, PSD4, PSMD12, PSMG1, PSRC1, PSTPIP2, PTBP3, PTGR2, PTOV1, PTRH1, PTTG1, PTTG1IP, PYROXD1, QTRT2, R3HDM1, R3HDM4, RAB25, RAB3IL1, RAB5IF, RACGAP1, RANBP6, RAPGEFL1, RAPH1, RARS2, RASA3, RASSF7, RBFOX2, RBM15B, RBM43, RCCD1, RELL1, REPIN1, RETREG1, REXO1, RGL1, RGS7, RHNO1, RHPN2, RILPL1, RIMS2, RIMS3, RIMS4, RIPOR3, RMP64, RNASEK, RNF144B, RNF19A, RNF217, RNF220, ROMO1, RPL15, RPL28, RPL39L, RPRD2, RRAGB, RREB1, RRS1, RSPH3, RTL8A, RTL8C, RTTN, RUNDC3A, RUNX1, S100A2, S100A4, SAMD9, SAP30, SDCBP2, SDE2, SDF2L1, SDHAF2, SEH1L, SEMA3A, SERTAD1, SESTD1, SETD9, SFR1, SFXN4, SH2D4A, SH3BGRL3, SH3BP5L, SH3D19, SH3GLB2, SIMC1, SKIDA1, SLC25A28, SLC25A42, SLC25A51, SLC35G1, SLC50A1, SLC52A3, SLIT2, SMIM11, SMIM19, SMIM7, SNORC, SNRPA, SNRPD3, SNRPF, SNRPN, SNTA1, SNX19, SORBS3, SOX7, SOX9, SPACA9, SPAG1, SPATA20, SPEN, SPIDR, SPIN3, SPIN4, SPOUT1, SPRTN, SPRYD3, SPTAN1, SPTSSA, SRGAP2, SRI, SRP68, SRPRA, SRSF2, SRSF5, SSB, SSNA1, ST6GALNAC4, ST6GALNAC5, STARD5, STAT2, STAT5A, STC2, STEAP3, STIM2, STING1, STXBP4, SUGP2, SULT1A1, SULT1A3, SUMF2, SURF6, SVBP, SWAP70, SYS1, TADA2A, TAF1D, TARBP1, TASP1, TBC1D15, TBC1D20, TBC1D31, TBX19, TC2N, TCAF1, TCAF2, TCEAL3, TCEAL7, TEAD2, TEAD4, TECR, TENM1, TES, TFAP2A, TFB2M, TFPT, TGOLN2, THAP10, THNSL2, THOC6, THOC7, THSD7B, TIMP2, TIPIN, TLE2, TLNRD1, TMBIM4, TMEM106B, TMEM107, TMEM125, TMEM134, TMEM135, TMEM150A, TMEM158, TMEM17, TMEM18, TMEM181, TMEM185A, TMEM185B, TMEM245, TMEM254, TMEM40, TMEM42, TMEM74B, TMEM97, TMF1, TMPO, TMSB15B, TNFAIP2, TNNI3, TOMM40, TP53INP1, TPD52L1, TPRN, TPST1, TPST2, TRAPPC11, TRMT5, TRNP1, TRPT1, TSC22D1, TSEN15, TSEN34, TSKU, TSTD1, TTC4, TTF2, TXLNG, TXNDC15, TXNDC17, U2AF2, UFC1, UGCG, UPF2, UQCC4, UQCR10, URM1, USB1, UTP25, UVRAG, UVSSA, VAMP1, VARS2, VASH1, VEGFA, VEZT, VGLL3, VGLL4, VPS33B, VPS35L, VPS36, VWDE, WASHC2A, WDR35, WDR37, WDR83, WIPI2, WTIP, XPO4, XTBD1, YOD1, YPEL5, ZBED1, ZBED4, ZBTB38, ZC3H12A, ZC3HC1, ZDHHC12, ZFAND1, ZFAND5, ZFP36, ZFP36L1, ZFP37, ZFP91, ZHX2, ZIK1, ZMIZ1, ZMYND15, ZNF14, ZNF174, ZNF181, ZNF25, ZNF274, ZNF317, ZNF322, ZNF362, ZNF394, ZNF419, ZNF430, ZNF460, ZNF467, ZNF473, ZNF503, ZNF549, ZNF586, ZNF593, ZNF618, ZNF621, ZNF628, ZNF69, ZNF700, ZNF706, ZNF738, ZNF775, ZNF792, ZNG1C, ZNHIT2, ZSCAN12, ZSCAN2
Column: 12920_2021_1106_MOESM1_ESM.xlsx-Table_S7-Unnamed_2

Genes (870): AAR2, ABCF1, ABHD11, ABT1, ACSS1, ACSS2, ACTN1, ACTR3B, ADAP2, ADAT3, ADIRF, AFTPH, AGAP3, AGFG2, AGPAT2, AGPS, AIF1L, AKAP17A, ALKBH5, AMER1, AMOT, AMY1A, AMY1B, ANKRD10, ANKRD39, ANKRD6, ANKRD9, ANKS1A, ANO2, ANXA9, AP1G2, APBB3, APCDD1L, APOBEC3B, APOBEC3F, APPBP2, ARFGEF3, ARHGAP1, ARHGAP10, ARHGAP12, ARHGAP18, ARHGAP42, ARHGEF37, ARID3B, ARL16, ARL17B, ARL2BP, ARL4C, ARRB1, ARRDC4, ASAP3, ASB13, ASB6, ASH2L, ATF1, ATF4, ATG12, ATG16L2, ATG3, ATP23, ATP5MC1, ATP6V0B, ATRAID, ATXN10, ATXN7L2, B3GALT6, B4GALT4, B9D2, BBOF1, BBS4, BBS7, BEND6, BEX1, BEX3, BLZF1, BORCS6, BRIX1, BTG2, BTN2A2, C11orf68, C19orf33, C19orf47, C1QBP, C1QTNF1, C1QTNF6, C1orf116, C1orf53, C1orf74, C2CD2, C2CD5, C2orf69, C5, C6orf89, C8orf58, C9orf152, CAAP1, CABYR, CACTIN, CADM1, CALCOCO1, CAP2, CARNS1, CARS2, CASD1, CBX2, CCBE1, CCDC102A, CCDC112, CCDC126, CCDC28B, CCDC32, CCDC6, CCDC74A, CCDC74B, CCDC92, CCDC93, CCNT2, CD24, CD68, CD83, CDAN1, CDCA7, CDCA8, CDR2L, CEBPB, CEBPD, CEBPG, CENPM, CEP135, CEP63, CERS2, CFAP300, CFAP418, CFAP68, CFAP74, CGAS, CHMP6, CHST13, CHST3, CHURC1, CIART, CIB1, CISD1, CKAP2, CKAP2L, CLDN11, CMAS, CMTM8, CNN2, CNNM1, CNNM3, CNOT11, CNPY3, CNTLN, CNTRL, COA3, COA7, COA8, COBL, COG5, COMMD10, COMMD7, COPS7A, COPS7B, COXFA4, CPEB2, CPSF4, CREG1, CSRP1, CSRP2, CTAGE6, CTCF, CTDSPL2, CTPS2, CWF19L2, CXXC5, CYB561A3, CYB5A, CYB5D2, CYGB, CZIB, DAAM1, DCAF12, DDIT3, DDX21, DDX54, DELE1, DEPDC1, DEPDC1B, DEPP1, DGCR6L, DHX15, DHX37, DIAPH3, DIP2A, DIS3L2, DKK3, DLGAP5, DLX1, DLX3, DMAC1, DNAAF2, DNAAF3, DNAJC17, DNAJC25, DNPEP, DNTTIP1, DOK7, DPM3, DPY30, DRAM1, DRC4, DTD1, DTNBP1, DTWD1, DTWD2, DYNC2LI1, DYNLT2B, E2F2, EARS2, EBNA1BP2, ECM1, EEF1AKMT3, EEF1B2, EEF2KMT, EFCAB14, EFEMP1, EHD2, EID2B, EIF1, EIF2B1, EIF3M, ELAVL2, ELK1, ELP3, ELP5, ENAH, ENSA, ENTR1, ENTREP3, EOLA2, EPAS1, ERO1B, ERV3-1, ESYT2, ETFRF1, EXPH5, FAM107B, FAM110B, FAM117A, FAM131A, FAM163A, FAM174A, FAM219A, FAM3C, FAM43B, FAM53B, FAM89A, FAM89B, FARS2, FBXO46, FGD3, FGFR1OP2, FIBCD1, FIZ1, FLAD1, FLI1, FLNC, FMC1, FNDC11, FNDC3B, FNDC5, FOSB, FOSL1, FOXD1, FOXD4, FOXJ3, FOXM1, FOXN3, FRG1, FRMD4A, FSCN1, FSTL3, GALNT18, GALNT2, GASK1B, GATB, GBP6, GCNA, GDE1, GEMIN8, GGPS1, GINS2, GJC2, GK5, GLIS3, GLO1, GLS, GNG12, GNPTAB, GOLGA7, GOLT1A, GOLT1B, GPN2, GPN3, GPNMB, GPRASP3, GPRIN1, GRAMD1A, GRAMD1B, GREB1L, GSDMD, GSTM2, GSTO1, GSTO2, GTF2H5, GTF2IRD1, GULP1, GXYLT1, GYS1, GZF1, H2AC6, H2AJ, H2BC21, H3-3A, HACL2, HELZ2, HES2, HES4, HEY2, HID1, HNRNPH2, HNRNPR, HNRNPUL2, HOXA2, HOXD11, HPS5, HPS6, HS3ST2, HSPA12A, HSPA13, HYOU1, IARS1, IDH2, IDNK, IER5, IFI6, IFIH1, IFT70A, IFT88, IGDCC3, IGFBP3, IKZF5, IL11, IL17RD, ILDR1, ILF2, INIP, IPO8, IQCE, IRF3, IRF8, ISCU, ISG20, ITPRIP, JMJD1C, JMY, JPT1, KANSL3, KCNIP3, KDM4D, KIF7, KLF2, KLHL29, KRCC1, KRT15, KRT5, KRT81, KRT9, LAMC1, LAMTOR5, LARP1B, LARP7, LAS1L, LGALS8, LHFPL2, LIAT1, LMOD3, LOXL1, LPAR1, LPIN1, LRATD2, LRCH2, LRRC41, LRRC61, LSR, LSS, LTBP4, LXN, LY6G6C, LYPD6B, LYPLAL1, LZTS3, MACC1, MAFB, MANBA, MANBAL, MBD3, MBLAC2, MBNL2, MCMDC2, MCRS1, MCUB, MDP1, MED20, MED7, MEGF6, MEMO1, METTL17, METTL27, MEX3B, MFF, MFSD2A, MFSD6, MGARP, MLPH, MLST8, MND1, MOV10, MPDU1, MR1, MRPL12, MRPL24, MRPL34, MRPL35, MRPL36, MRPL46, MRPL51, MRPL53, MRPS12, MRPS14, MRPS6, MRRF, MRS2, MSANTD3, MT1A, MT3, MTCP1, MTERF3, MTNAP1, MUC20, MXRA5, MYADM, MYD88, MYH15, MYL6B, MYO10, MYOF, N4BP2L2, NAA15, NABP1, NACAD, NADK2, NAE1, NAP1L3, NCK2, NDRG4, NDUFAF2, NDUFAF7, NDUFC1, NEBL, NELFCD, NEMP2, NENF, NET1, NFATC1, NIBAN2, NIPSNAP2, NKAIN4, NKX3-2, NMD3, NMU, NOP56, NPAS2, NPM3, NSRP1, NTN4, NUDT7, NUF2, NUP155, NUP37, NUP62CL, NUSAP1, NXF1, OAS2, OAS3, OCIAD1, OCIAD2, OGFOD3, OPA1, OSBPL10, OSBPL3, OSER1, OTULIN, OXCT1, OXCT2, OXR1, PAF1, PAGR1, PAIP2, PAN2, PARN, PARVA, PAX9, PCYT2, PDCD4, PDCD5, PDCL3, PDE4DIP, PDE6D, PDGFD, PDRG1, PDS5B, PDSS1, PEF1, PEG10, PEX16, PGAP3, PGBD1, PGD, PGP, PHC2, PHLDA3, PHLDB1, PHLDB2, PHRF1, PIEZO2, PIGA, PIGL, PIGM, PISD, PITHD1, PLEKHO1, PLEKHS1, PLGRKT, PMF1, PNMA8A, PNO1, PNPLA4, POC1A, POC5, POFUT1, POGLUT1, POLDIP2, POLDIP3, POLR1F, POLR2J, POLR2L, POLR3GL, POTEF, POTEM, PPA2, PPIAL4A, PPIP5K1, PPL, PPP4R4, PPRC1, PRCC, PRDM1, PRDX2, PRMT9, PROSER2, PRPF38A, PRR5, PRSS35, PRSS53, PRUNE1, PSD4, PSMD12, PSMG1, PSRC1, PSTPIP2, PTBP3, PTGR2, PTOV1, PTRH1, PTTG1, PTTG1IP, PYROXD1, QTRT2, R3HDM1, R3HDM4, RAB25, RAB3IL1, RAB5IF, RACGAP1, RANBP6, RAPGEFL1, RAPH1, RARS2, RASA3, RASSF7, RBFOX2, RBM15B, RBM43, RCCD1, RELL1, REPIN1, RETREG1, REXO1, RGL1, RGS7, RHNO1, RHPN2, RILPL1, RIMS2, RIMS3, RIMS4, RIPOR3, RMP64, RNASEK, RNF144B, RNF19A, RNF217, RNF220, ROMO1, RPL15, RPL28, RPL39L, RPRD2, RRAGB, RREB1, RRS1, RSPH3, RTL8A, RTL8C, RTTN, RUNDC3A, RUNX1, S100A2, S100A4, SAMD9, SAP30, SDCBP2, SDE2, SDF2L1, SDHAF2, SEH1L, SEMA3A, SERTAD1, SESTD1, SETD9, SFR1, SFXN4, SH2D4A, SH3BGRL3, SH3BP5L, SH3D19, SH3GLB2, SIMC1, SKIDA1, SLC25A28, SLC25A42, SLC25A51, SLC35G1, SLC50A1, SLC52A3, SLIT2, SMIM11, SMIM19, SNORC, SNRPA, SNRPD3, SNRPF, SNRPN, SNTA1, SNX19, SORBS3, SOX7, SOX9, SPACA9, SPAG1, SPATA20, SPEN, SPIDR, SPIN3, SPIN4, SPOUT1, SPRTN, SPRYD3, SPTAN1, SPTSSA, SRGAP2, SRI, SRP68, SRPRA, SRSF2, SRSF5, SSB, SSNA1, ST6GALNAC4, ST6GALNAC5, STARD5, STAT2, STAT5A, STC2, STEAP3, STIM2, STXBP4, SUGP2, SULT1A1, SULT1A3, SUMF2, SURF6, SVBP, SWAP70, SYS1, TADA2A, TAF1D, TARBP1, TASP1, TBC1D15, TBC1D20, TBC1D31, TBX19, TC2N, TCAF1, TCAF2, TCEAL3, TCEAL7, TEAD2, TEAD4, TECR, TENM1, TES, TFAP2A, TFB2M, TFPT, TGOLN2, THAP10, THNSL2, THOC6, THOC7, THSD7B, TIMP2, TIPIN, TLE2, TLNRD1, TMBIM4, TMEM106B, TMEM107, TMEM125, TMEM134, TMEM135, TMEM150A, TMEM158, TMEM17, TMEM18, TMEM181, TMEM185A, TMEM185B, TMEM245, TMEM254, TMEM40, TMEM42, TMEM74B, TMEM97, TMF1, TMPO, TMSB15B, TNFAIP2, TNNI3, TOMM40, TP53INP1, TPD52L1, TPRN, TPST1, TPST2, TRAPPC11, TRMT5, TRNP1, TRPT1, TSC22D1, TSEN15, TSEN34, TSKU, TSTD1, TTC4, TTF2, TXLNG, TXNDC15, TXNDC17, U2AF2, UFC1, UGCG, UPF2, UQCC4, UQCR10, URM1, USB1, UTP25, UVRAG, UVSSA, VAMP1, VARS2, VASH1, VEGFA, VEZT, VGLL3, VGLL4, VPS33B, VPS35L, VPS36, VWDE, WASHC2A, WDR35, WDR37, WDR83, WIPI2, WTIP, XPO4, XTBD1, YOD1, YPEL5, ZBED1, ZBED4, ZBTB38, ZC3H12A, ZC3HC1, ZDHHC12, ZFAND1, ZFAND5, ZFP36, ZFP36L1, ZFP37, ZHX2, ZIK1, ZMIZ1, ZMYND15, ZNF14, ZNF174, ZNF181, ZNF25, ZNF274, ZNF317, ZNF322, ZNF362, ZNF394, ZNF419, ZNF430, ZNF460, ZNF467, ZNF473, ZNF503, ZNF549, ZNF586, ZNF593, ZNF618, ZNF621, ZNF628, ZNF69, ZNF700, ZNF706, ZNF738, ZNF775, ZNF792, ZNG1C, ZNHIT2, ZSCAN12, ZSCAN2
Column: 12920_2021_1106_MOESM1_ESM.xlsx-Table_S7-Unnamed_4

Paper: PMC8557508
